Paper: PMC4410277
Source: Rummagene, which extracts columns of genes from supplementary tables. Genes are given as human symbols even where the study used another organism, and not in the table's order.

Column: NIHMS673776-supplement-1.docx-0-Gene_name
Caption: loss of body weight and reduction of colon length in mice with DSS-induced colitis (**Figures S1A and S1B**)
Genes (17): CCL20, CCL25, CCL4, CCL5, CCR6, CCR9, CXCL10, CXCL9, IL10, IL17A, IL17F, IL22, IL23A, IL4, IL6, MT-CO2, S1PR1
